Paper: PMC11868595
Source: Rummagene, which extracts columns of genes from supplementary tables. Genes are given as human symbols even where the study used another organism, and not in the table's order.

Column: 41392_2025_2155_MOESM2_ESM.docx-10-Protein_Kinases
Genes (18): ERBB2, EGFR, FGFR4, CSF1R, RET, FGFR1, AXL, FGFR3, SRC, MST1R, FLT1, BLK, KDR, LCK, BTK, ABL1, FLT3, FGFR2
